Paper: PMC2644270
Source: Rummagene, which extracts columns of genes from supplementary tables. Genes are given as human symbols even where the study used another organism, and not in the table's order.

Column: nem061.nxml--Gene_name
Caption: experiments. The results from real-time PCR were similar in trend to the microarray experiments, (**Table 2**)  Changes in expression of 10 representative feverfew-responsive THP-1 genes: Comparison of microarray and RT–PCR dataAQP1HMOX1HOXA10HSD17B7HSPA1AID2LDLRPTAFRRGS16SPRY2
Genes (20): ADM ARRDC4 ATF3 BAG3 BCL6 CXCL1 CXCL8 DNAJB1 DNAJB4 DUSP1 EGR2 FBXO30 GCLM HMOX1 HSPA1A HSPA6 HSPH1 PMAIP1 SLC7A11 SRXN1

Column: nem061.nxml--Gene_name_1
Genes (17): ACKR3 AQP1 BCOR CCL2 CXXC5 CYTH4 ENC1 GADD45B GIMAP1 HOXA9 ID2 ID3 LFNG RGS16 SEMA4C SLC45A3 TFRC

Column: nem061.nxml--Gene_Name
Genes (10): AQP1 HMOX1 HOXA10 HSD17B7 HSPA1A ID2 LDLR PTAFR RGS16 SPRY2
